Paper: PMC12330052
Source: Rummagene, which extracts columns of genes from supplementary tables. Genes are given as human symbols even where the study used another organism, and not in the table's order.

Column: 12935_2025_3933_MOESM3_ESM.xlsx-Sheet1-NEFL
Genes (42): ALYREF BZW1 CALM1 CBX3 CCNA2 CNN2 CNN3 FABP5 GATAD2A GFAP HDAC1 HDAC3 HIF1A HK1 HMGB1 HMGN2 HSPE1 KIF2C LCP1 LDHA LDHD LGALS1 MAGOH MAP2K4 MAPRE1 MBP MKI67 PDLIM1 PPM1G PPP1CB PSMA7 RECQL S100A4 SATB1 SLC16A3 SLC16A7 SPR STMN1 UBE2E1 VIM WAS XRCC4

Column: 12935_2025_3933_MOESM4_ESM.xlsx-sheet1-ACACB
Genes (226): ACTN3 AHNAK ALB ALDOA ALDOB ALYREF ARGLU1 ARID1A ARID3A ARPP19 BCLAF1 BOLA2 BRD4 BZW1 CACYBP CALD1 CALM1 CALML5 CALR CBR1 CBX3 CCNA2 CCT5 CD2BP2 CDYL CEBPZ CFDP1 CNN2 CNN3 CRABP2 CREBBP CWC15 DDX17 DECR1 DFFA DHX16 DHX9 EAF1 ECHDC1 EEF1A1 EIF4G1 EMB EMG1 ENO1 ENSA EP300 FABP5 FAM50A FKBP3 FLYWCH2 FUBP1 G6PD GAPDH GATAD2A GATAD2B GATD1 GFAP GIGYF2 GTF2F1 H1-2 H2AJ H2AX H2AZ1 H2AZ2 H2BC13 H2BC26 H2BC5 H3-3A H3C1 H3C15 HAGH HCFC1 HDAC1 HDAC2 HDAC3 HDAC8 HDGF HDGFL2 HEXIM1 HIF1A HK1 HLTF HMGA1 HMGB1 HMGN2 HNRNPA1 HSDL2 HSPE1 IARS2 IFI16 IK IKZF1 IRF2BP2 JMJD1C JPT1 KAT2A KHDRBS1 KHSRP KIF2C KRT1 KRT10 LCP1 LDHA LDHAL6A LDHB LDHC LDHD LEMD3 LGALS1 LSP1 MAGOH MAGOHB MAP2K4 MAPRE1 MBD2 MBP MKI67 MTA1 MYH13 NCDN NEFL NHLRC2 NOC3L NOLC1 NOP2 NPM1 NUCKS1 NUP133 NUP50 PABPC1 PAK2 PARK7 PARP1 PCBP1 PCMT1 PCNP PDAP1 PDLIM1 PES1 PFKFB2 PFKP PFN1 PGK1 PHC3 PHF6 PKM PNKD POLDIP3 PPIA PPM1G PPP1CB PRAM1 PRCC PRDX1 PRKDC PRPF6 PSMA7 PTBP1 PTMA RACGAP1 RALYL RAN RB1 RBM10 RBMX RCC2 RECQL RFC4 RIMS1 RPL5 RPS23 RPS27A RSL1D1 S100A11 S100A4 S100A6 SAFB SARNP SATB1 SF3A1 SF3B1 SFPQ SH3GL1 SLC16A1 SLC16A3 SLC16A7 SLC16A8 SLC2A1 SLC5A12 SLC5A8 SMARCC1 SMC3 SNRPA1 SPR SSB STMN1 SUMO2 TCOF1 TERF2 THRAP3 THUMPD1 TIGAR TMA7 TMPO TMSB4X TOP2B TP53 TPI1 TPM4 TPR U2AF2 UBE2E1 UBE2M VARS1 VIM WAS WBP11 XRCC4 ZC3H18 ZC3H4 ZMYM3 ZNF207 ZNF280C ZNFX1 ZRANB2 ZYX
